Paper: PMC11063138
Gene lists read by software from the paper's tables and supplementary files (Rummagene). Names were converted to human gene symbols, whatever the organism studied; row order is not kept.

Column: 41467_2024_47971_MOESM1_ESM.pdf-6-Unnamed_0; 41467_2024_47971_MOESM2_ESM.pdf-32-Unnamed_0; 41467_2024_47971_MOESM2_ESM.pdf-33-Unnamed_0
Genes (6): PTPRN2 PTPRS NTRK2 CBLN4 BLMH NTRK3
